Paper: PMC10559315 (part 6 of 7)
Source: Rummagene, which extracts columns of genes from supplementary tables. Genes are given as human symbols even where the study used another organism, and not in the table's order.

Column: NIHMS1928283-supplement-3.xls-1242_AP-eMBC_0-DAP-linked_genes
Caption: cluster-resolved DAPs, cis-linked genes, and GO enrichment from DAP-linked gene predictions are provided in **supplemental information**
Genes (297): ATF5 POLR2E SLC19A1 EEIG1 RAB35 PDCD1 PAK6 FGFR4 IKZF2 PNP S1PR1 FAM3D PDCD4 ARL4C GRPR AKAP13 GALNT18 IFIT1 MEAK7 TIAM1 WDR18 CELF5 PTAFR NFE2L3 IL10 NFATC1 LMTK3 OSBPL10 TNR RIC8B CNDP2 MATK LMO4 ARMC9 NBAS COTL1 TMEM181 QPCTL DNAAF10 SH3KBP1 RYR1 SOAT2 ZSWIM6 GIMAP8 LRRC8E TYW1 NEXMIF ENO4 GLRX5 INPP5A CRYBA4 CDH1 TERT DNAAF3 PAX3 SOBP NXPE3 ZFP36L1 LY86 TMEM184B ARHGEF37 HDAC4 TLE1 SORBS2 SGCD ILDR1 UST DYNLRB2 EEA1 ID2 PXDNL TRPV2 LGSN RNASEH2B NCOR2 SLC7A11 PRTFDC1 LANCL2 SMARCAL1 BLK LDLR CCNL1 BBC3 GPD2 CHSY1 CFAP263 SYT12 GPR15 SCUBE2 SPATA21 SLC22A31 TLE3 CD300LB CTLA4 GOLGA3 FUT8 PPAN SCAMP2 SNAI2 ITGAE GDF7 CHI3L2 BUB3 RIN1 TOPBP1 MRAS ALPK2 ARFGAP3 RBM6 HNRNPLL ARID5B FRMD4A PLEKHJ1 BCL2 IRF2BP1 TRPS1 CYP26A1 SLC1A1 SOX4 TAF1B SNX29 RHOBTB2 CCL22 SREBF1 RBL2 CORO7 CFD CXCL11 ILRUN IL2RB SGPP2 TCEA1 CSNK2A3 TOMM20 GABRR2 CD22 SEMA4A LOXL2 AZIN1 KIAA0040 TMEM37 EPCAM ICA1 VKORC1L1 ATP6V1G3 CSMD3 GPR174 PDCD1LG2 FOCAD AOC1 ARHGAP23 PCDHGC3 CAPN10 SERPINB6 TMEM235 ADGRB2 VCX3A PIGT TNFSF11 CARS1 TNFSF9 INSR ESPNL B2M SNX9 KLF12 POU5F1B XCR1 MEIS3 KLHL29 FUCA2 FARS2 CACNA1E SLC38A12 CHRNA1 MAP4K1 RAPGEF2 PROK2 GIPR PCDHGC5 ITPK1 TOM1 MYO1E EFHC1 H3C12 SAP30L CPLX3 ODF1 NBPF1 GPR137B KRT85 DLST PCDH8 TSPAN5 PLXNA1 KCTD1 KCNN3 EPHB2 TLR4 EML2 UAP1 TSPOAP1 DPF1 HSPH1 MYO7B ASCL4 PLEKHA7 KRTDAP S1PR2 GMPR HSPBP1 RPL39 CDYL2 SLC25A37 RBM47 ECHDC3 FBXL14 OXER1 ATP13A1 SCARB1 SH2D2A ADSS2 ELAPOR2 ACVR1B KLHL6 SRR COPS8 TRERF1 IRF4 PTPN18 VARS1 DENND11 EHMT1 IGF1 SLC25A46 CMKLR2 TOB1 GALNTL6 IQGAP2 ERCC4 USP22 RAN LASP1 ZFTRAF1 ARHGEF12 MMS22L PCBP3 ZFAT LACTB2 B4GALT5 CTBP2 ULK4 UBE2E1 HIC1 TOR4A TP73 WWP2 CDC42EP3 CDK17 MAST4 RHEB TNP1 SUB1 PRSS16 BOD1L2 SLX4 RBPMS2 TRIP12 IGSF6 PTTG1 CCR9 IRF2BPL MINDY4 CAMP TM9SF2 MGAT3 EGFR NEURL1 AOAH PRDM10 KLK1 SLA DUSP2 EVA1A COL4A4 XKR6 MRPL36 AGTR2 ST6GALNAC4 OAZ2 HERPUD2 RASSF3 RNF4 RGS12 MNDA FOXK2 AACS

Column: NIHMS1928283-supplement-3.xls-1242_AP-eMBC_0_--DAP-linked_genes
Caption: cluster-resolved DAPs, cis-linked genes, and GO enrichment from DAP-linked gene predictions are provided in **supplemental information**
Genes (123): EHD3 CLEC17A ZMIZ2 APOBEC3H RPLP1 PLXNA1 ADGRB2 TAGAP FAM187B FOXN3 ANKRD50 B3GNT5 KLF6 PPP1R9B ZSCAN30 ARHGAP32 DUSP6 FIGNL2 CHAF1B RHOF ZNF667 QTRT2 ADAMDEC1 MOB3A IL6 PSD3 TCF4 NCK2 BACH2 FLNA DDIT4L GLUL MYADM ARID3A RAB3C GAS7 PROC SLC45A3 TNFRSF18 ENPP6 CMIP CXCR4 LRIG1 SEC14L1 ZFP36 NIPAL4 ZNF135 TRMT61A SELPLG RCSD1 LMLN L3MBTL4 MTSS1 YBX3 C1orf159 IL21R CCR7 AVP ARHGEF16 SLC35B1 SGIP1 CHST15 BLK IQSEC1 ADAM19 SLA LMNA IGF2R ALG2 SPTBN1 SMAD3 WHRN CCDC154 ZNF706 NTMT1 EIF4E3 LFNG LARGE2 ZC3H12A ITPKB TBC1D8 PTGIR ZFP36L2 FMNL1 PTPN13 F13A1 LYNX1-SLURP2 MBP FXYD2 UACA CXCR5 COBLL1 MAML3 IRX5 PLEC DUSP10 ZFP36L1 TMEM121 FOXO1 MBOAT2 PTPRJ FOXP1 ZNF722 SOCS3 DACT1 CNN3 NUAK2 CD82 SMARCE1 IGLL5 VAV3 CRELD2 KLF4 LDHA ZNF471 PKM HNRNPLL CXXC5 ANKRD46 IFT27 JUND ZC3H12D CD83

Column: NIHMS1928283-supplement-3.xls-1242_Naive_Activation_1-DAP-linked_genes
Caption: cluster-resolved DAPs, cis-linked genes, and GO enrichment from DAP-linked gene predictions are provided in **supplemental information**
Genes (349): CD300LB OLIG1 ZCCHC2 PIK3R1 MAF SLC25A37 OR2V2 MAP3K5 GATAD2B COQ2 DOK2 MSN ILDR1 VRK2 MUC12 SNX29 OAZ2 NPTX2 CALCB VARS1 CPEB4 CEBPB NETO1 PLXDC2 SLA JAKMIP2 ARMC9 DAGLA PDCD4 GPCPD1 PPP2R2D MLN CTLA4 TTI1 MACC1 LPIN1 ARTN NPPC NR4A3 STX8 AHRR MYO10 YBX3 XCR1 CYP26A1 LASP1 NBAS GATA3 IRF2BPL PRF1 ZC3HAV1L PLXNA1 VWCE ATP5MC3 ZNF695 UBASH3B SLC7A11 FSD2 TET3 SAMD3 MACF1 RNASEH2B OLFM2 HDAC4 COPS8 XYLT1 EXOC3 PALM FOS EVI5L TYW1 CD38 CDCA7 DCUN1D3 CPEB3 BOD1L2 NR6A1 ZNF823 ZNF831 ATP6V1G3 NUDCD3 LRRFIP1 LOXL4 ADORA2B TMEM26 RASA3 RAB35 GRK3 LAMP3 ACOT7 DBNDD1 NEGR1 F2RL2 BTBD3 SSBP4 EFNA5 LDLRAD4 BCR IRX5 TMEM106A NXPE4 HNRNPLL JAG1 CBX8 SLC44A3 ST6GALNAC3 SMIM3 ZNF787 MTSS2 IGF1 SRR FOXO1 MBTPS1 LMCD1 PPARGC1A TRIM27 FNIP2 SPARC CFD SRC NR2C2 BLM EPHB1 OGFRL1 LRRC27 CYSLTR2 SNAPC5 SNAI2 NR3C1 CCL3L3 PDE4B PRKCG CLRN3 CERS6 STARD9 CD28 JCAD SOAT2 RBL2 DPF1 SSUH2 PLAUR FNDC3B MID1IP1 BCL2 CCR7 SKAP1 CPNE8 GUCY1B1 PCMTD1 TMEM130 SERPINB6 F13A1 AK4 ZNF280D ID2 CHMP6 ACTR2 UBE2V1 COL2A1 FAM3D RAP1GDS1 PLEKHA7 CTXN1 OXR1 SLC30A5 STK39 SCAMP2 INPP5A MGST2 SOBP LMO4 RETREG1 CLEC11A FAR2 LACTB2 SGMS1 JADE1 RHOBTB1 ID3 NEURL1 B3GNT2 CELF5 NDUFV2 INPP4A ZNF516 ARGLU1 THBS1 EMID1 GPR146 DEPDC1 ZNF730 SERINC2 ZC3H12C CDCA7L KAT6B GCSAM PTTG1 ZMIZ1 CRNN FJX1 LRRC8E CCL2 OR4E2 ETS2 LCA5 TXNDC5 LIFR TMEM123 STK26 EXD3 CTBP2 TSPOAP1 FNBP1L IQGAP2 PIK3CB YWHAZ GYPC SHH SH3RF3 IGSF6 ZNF492 F2R SPRY1 TIAM1 ZFP36L1 LMTK3 UTRN PTAFR LGSN COMMD7 GMPR RAP1GAP2 PTCH1 CCR9 ZNF667 TCL1A ENOSF1 NEU4 PDGFA RUNX1 GIMAP8 RTL1 TYMS ICA1 LAIR1 TOR4A SORL1 RAPGEF5 GRB10 ANKRD30A CCNH SPRY4 TOM1 OR13H1 SMIM24 GAS7 TRMT9B BRF1 TOB1 EGFL7 KLHL6 NECTIN2 DAPK2 GPR35 HERC1 AGPAT4 S1PR2 PDZRN3 TERT ZEB2 DMAC1 IFNA1 FOCAD TUBB3 CRIM1 NFE2L3 MRPS18A ANKRD50 DNAAF3 GSAP RASAL2 FARS2 PNP CD248 PTTG2 SEC14L5 PTPA DCSTAMP SLCO4C1 SPATS2L RAB44 TNP1 LDB1 SLFNL1 GRIK4 KLRB1 CSPG4 FOSL2 EEF2K MRAS ESM1 PSD2 DCUN1D4 AOPEP ZNF445 ARHGAP26 WWP2 RASAL1 LZTS1 S1PR1 ATP6V1H DCTD FGR KCNK5 LDLR XIRP2 GIPR BCL9 SEMA6B CHI3L2 CXXC1 NUCB2 UBE2J1 ANXA4 MSI2 PTGDR BAALC MREG SCN4A CAMTA1 CYTIP LHFPL7 RBMS1 RTN4R PDE4A KCTD3 MAPKAP1 POU5F1B TCF7L2 PNMA2 IKZF2 ZNF606 SARAF RGS3 SOX4 SYTL3 SUSD1 FADS2

Column: NIHMS1928283-supplement-3.xls-1242_Naive_Activation_1_--DAP-linked_genes
Caption: cluster-resolved DAPs, cis-linked genes, and GO enrichment from DAP-linked gene predictions are provided in **supplemental information**
Genes (128): COTL1 SMARCE1 DUSP10 LMLN RAB11A PLA1A NUAK2 CCR7 QTRT2 BCL2L11 SPTBN1 RELB TBC1D2B MBP SLC45A3 ZBTB17 PIK3C2B FLYWCH2 ADAMTS7 PLXNA1 MAP3K1 ZC3H12D USP24 RPLP1 AIM2 SGCD SEC14L1 CXCR5 RARA EFHC1 TNFSF9 TIGIT MOXD1 APOBEC3H ZDHHC19 CBLB CLEC17A ADAMDEC1 RHOF TK2 MOB3A CETP CYRIA TNFRSF13B TRMT61A HHEX SGK1 ENPP6 ABTB2 BACH1 ZNF608 IL6 ST6GAL1 IL17REL ANKRD46 BLK PTGIR RALGDS B3GNT3 FMNL1 CD82 CMIP DENND1B SASH1 CLPTM1L SIK1 PXDC1 SYT17 SLC37A1 NCK2 EHD3 KLF2 SOX30 TNFRSF18 TLE3 GRK5 MAP6 CBFA2T3 LARGE2 EZR CLEC16A MYC POU3F1 ENO4 HMOX1 COBLL1 ITPKB LIAS TBC1D8 PCBP1 TENM4 CD80 LPCAT1 FURIN MICAL3 ABR DUSP22 FLNA IFT27 ADAM19 MTERF4 SMAD3 SNED1 BACH2 CXXC5 SEC61A2 COL4A4 FAM53B INPP5A LFNG ZC3H12A SNX11 PPIF PREX1 TSPAN33 DNAH1 QSOX2 HCK TAGAP CHAF1B CXCR4 NFATC2 CD99 EBI3 SOCS3 TRPV3 ZDHHC14 IQSEC1

Column: NIHMS1928283-supplement-3.xls-1242_NF-kB_Activation_2-DAP-linked_genes
Caption: cluster-resolved DAPs, cis-linked genes, and GO enrichment from DAP-linked gene predictions are provided in **supplemental information**
Genes (1189): IER5 TOX2 ECT2L SRC RNLS ZFP64 KCNRG TREH CCNL1 SLC25A46 RAB27A SMAD3 FLOT2 FTL PDZD2 DCTD IPCEF1 CASP8AP2 ETS2 INPP5A GPR55 TENM4 EBF1 PDSS1 TYMS EIF4EBP3 FCRL4 DUSP29 NMUR1 TRPV2 WBP2NL MTMR3 PPP3CA TNFSF9 DYNLRB2 WDR26 INPP5D CORO7 CAB39 CAPN8 WNT16 EMP1 TET2 APCDD1L ELOA ARFGAP3 MMS22L UBC LRRC20 CD44 PCNT ANAPC7 KLHL42 ZFAT BCAR3 QPCTL GK ST6GALNAC4 LYL1 CLIC5 CUL1 ARHGAP23 OSBPL3 ANKMY1 SLC25A51 GARIN3 AICDA PIK3R6 APOBEC3H LPCAT1 GTF3A OPRM1 CNKSR3 NUB1 SGPP1 PYGB ACSM6 ZNF395 RNF169 SOX9 NAMPT CYP19A1 RPRD1B PACS1 ESR2 LDB1 MGLL KIF5C CYP2E1 TOMM20 PANK3 DCUN1D3 MUC6 ABTB2 ZBTB9 ZMIZ1 DBI SLC7A14 ZNF563 USP53 TTC7A ICA1 RAPGEF1 INTS3 FOS CD82 GPR160 JAZF1 UBR2 CMPK2 CX3CL1 GJA10 PPP1R37 DHRS12 AGO2 NKPD1 SMYD3 MAP7 TGM5 UACA TMEM131L PTP4A1 MKLN1 PALD1 APOBEC3A DYRK1A PDGFB ATXN1 PTAFR SDK1 CIBAR2 NLRP3 WIPI2 ZC3H14 PROK2 CNTN6 GOLM2 IL1R1 TNFSF11 RFPL4B MTDH PPIF OTULIN FOXC1 PDPK1 ZBTB17 IL19 DST NBPF1 SIRPA HERPUD1 NR4A3 TNFRSF13B SLITRK4 MYO1E PCBP3 ADGRD1 SGK1 CTSE BCL2L14 RAB30 SLC43A2 TNFAIP8 TARDBP ANO4 FOCAD DUSP5 ETS1 ELAPOR2 SLC1A1 PTPRN2 FOXP1 SLC6A4 CBLB MTFP1 VSTM2L WDR41 OXTR TRIP12 ZDHHC18 PMAIP1 BACH2 NFKBIZ HAPSTR1 TNP1 CYP26A1 NEXMIF RABGGTA CT55 SLC4A3 ALPK1 ANKRD28 SSBP3 RDX MAFB POU5F1B MGARP GALNT18 RFC1 NCAPH MFAP5 LMO2 B2M DUSP22 CUX1 SCARB1 SCNN1B MIMS1 RNF152 AKTIP ZNF648 MSI2 ADAM22 ZNF446 ADI1 HNRNPLL RBL2 UNK TENT5C PLXNA1 GRAMD2B ITGAE BASP1 ERCC6L2 CARM1 CD200R1 KIAA0040 FRA10AC1 ETV6 PLEKHF2 FARP1 CAND1 KLK1 GADD45G PARD6G B4GALT5 SCUBE2 IRF2 CCR9 TMEM242 REL TEC CXADR MAP3K14 RUNX1 MAN1C1 PILRA MICAL2 AACS NAF1 SLF1 SERPIND1 UGCG CXCL11 INSM1 SGIP1 CCDC6 FCSK EIF2D MYF5 SPP2 ADH7 POLI MAP2K5 RRM1 CHGB ERAP2 FAM161A MS4A15 ARL5A APLP1 GAL3ST2 MED13 BCL2L11 ST3GAL1 DOCK4 NFATC2 PLCL1 TNFRSF17 RNF157 AKAP13 PUDP UGGT2 JARID2 TUBB2B NOL11 MINDY4 NSUN7 LAMP3 HMCN1 RHBDL3 MYCBP2 KAT7 GPR15 PHYH EBAG9 NEU4 SERTAD2 TLE3 SAP30L DYNLT4 GDF15 AP3M2 ZNF460 ZDHHC20 TCEA1 TERT LHX8 ZNF652 SMAD7 EDNRB MB21D2 TRABD2A SENP7 RHOBTB2 PIK3R1 PI4K2A CA8 SRMS RANBP3 NEUROD4 GTF3C6 ADGRB2 ANXA11 WBP1L IGF2R CYB5R2 DGLUCY CHRAC1 DYNC1LI1 XCR1 TSPAN14 RIPK2 ABCA6 WDFY1 FAM3C CEP120 PDCD4 GPR132 ZBTB20 ECHDC3 MAP4K1 UBE2I TOPBP1 USP34 PPP1CC TRPS1 NFAT5 PAX3 FASLG HES1 POC5 ABCC4 POPDC2 UBE2G1 TSPAN2 MRPS23 RREB1 APBB1IP FSD2 WWP2 LIPH NUDT4 PDGFA FJX1 CISD1 DUSP2 NRN1 TGFBI CARS1 BATF3 ZFTRAF1 PIM3 SATB1 HUWE1 SH3BP5 LGSN SUPT3H CCL2 HDAC4 PDHX ALOX5AP CASP7 FUT8 PDZRN3 TMEM273 TNFAIP2 NIBAN1 ENPP6 HPDL ZFYVE16 JAK2 RFFL LRRN3 SETDB1 ACTB HIVEP2 TRAF3 ARHGAP12 PLEKHA7 BCAT1 SPATA3 ACTA1 DTHD1 TM9SF2 KCMF1 LY75 TP53I11 GATAD2B KDM4C C7orf25 TBL1XR1 SLC28A1 AP1G1 MYO7B CHD7 PPP6R3 CLMN KIF14 CD164 CCDC102A GPR157 FNBP1L CSNK1E PREX1 ARHGAP31 SPRED2 OTP DYNC2I2 CDYL2 CD5 MTHFD1L TRIM43 PDE2A TMEM130 CCDC88C MNX1 MYO1D C21orf91 PIKFYVE GABRR2 TOMM7 STK17A GRPR ANKRD1 SIGLEC15 FAM117B TMEM61 UBTD2 MAF MAX SYTL3 ESR1 PLEKHB2 SGCD TESC NSMCE2 TMCO5A SETX FLNB FIBCD1 ACYP2 CCDC68 KIF13A TIMP4 RFC3 SLC7A11 PCDH8 TNFSF10 IL10 UST WSB1 PHLDA1 PIK3R5 FGR MEF2C VPS26C MKI67 HSP90B1 WHAMM BORCS6 EHF HSPA9 MRPS7 CELF2 PNOC HSPH1 SLC43A3 ENPP5 TNFAIP3 COQ2 GFAP KLRG1 NDFIP2 EVA1A ACVR1B TENT4A ARMC2 NT5DC4 DCAF17 CACNA1D MKX NIPA1 NCOR2 RADX EPHB2 NEMP2 SLC35F2 TMEM63C XYLT1 IFNG ZNF445 SNX9 SEMA6A OFD1 GNG7 GPT2 IL6ST AHRR SLC9A9 MIIP ALPK2 FAF1 GRIN1 MBP RPS16 ZSWIM6 VOPP1 FNDC3B CD2 DNAJC15 FNIP2 ULK4 TNF PTGER4 TASOR PLPP4 PRKAB2 TMEM65 CTSC ARHGAP18 PPM1A AP1S2 FARS2 ODF1 MANBA SMARCAL1 TMEM243 ABL1 RAB3GAP2 TJP2 ST7 KLHL29 RNF216 PDCD1 EIF4G3 TRIB1 CD300LB CBR4 TCF7L2 CADM1 GBP4 HKDC1 FAR2 RNF4 HAO2 EMX2 PRKD1 TXNDC5 SDCCAG8 CYB5B HIC1 VCPKMT SLC6A9 AAGAB LPO GRM8 HECTD4 CEBPA IDI2 GOLM1 COPS8 TERB2 PRKCD BBC3 DHRS3 TBC1D5 SLC35F5 DEK ARHGEF12 PSAP ARRDC3 TES BICD1 PARP15 TBC1D22A KRABD3 PPP1R2C ERCC6 MDM4 COG6 THOP1 EHHADH SEC61A2 SWAP70 BLTP3A ADORA2B KLF6 VAV3 PRLR SC5D PPIAL4F MEF2D SOBP ZPBP2 RBM47 FBXL14 ANKDD1A SMIM36 RIC1 ARL14 MPHOSPH8 AZIN1 TCEANC TMX1 ABCC5 SPRY2 GPR25 LRRC26 PRDM1 B4GALT6 SLC19A1 CPOX BHLHE23 ITGBL1 USP48 TPRG1 RIMS3 USP12 OAZ2 PRG4 GPER1 AGTR1 RAD51AP2 CDCA7L LRFN4 SPN C6orf62 SLC15A4 RYK ANKRD46 EFHC1 MAP3K5 NFATC1 PCMTD2 ATP11B CDK2AP1 STX2 IL6R NUCB2 TLNRD1 LCN15 TNFSF13B COTL1 RXRA CYREN UBASH3A CDC42EP3 PDE4B IL13 CTLA4 CD9 ZFP36L2 CCL22 MAPK6 NTNG1 PNP GPAT3 SGPP2 ACSL3 FRMPD2 MARVELD3 RGS12 DCUN1D4 PADI2 NDUFV2 SEC14L1 PTTG2 BATF SIGLEC10 GAS2L1 CALHM1 NT5C1A G0S2 BCL2 TP53INP1 PITPNA DAAM1 RALGDS MAPKAP1 SH2B2 TCF4 MRPL39 IL12RB2 RRAGC MPC1 TBC1D7 PENK NPAT CYTH1 MAN1A1 NKX2-6 HSPA4L OSTN JAK1 SOX4 BOD1L2 HIKESHI CCR7 PIP4K2A FBXW7 SPAG9 RAB35 KMT2B NPTX2 DNAH7 ACOXL ADRB2 SLC45A1 OLIG1 ZNF710 MRPS10 CSMD3 ITSN2 ZMYND11 PCDHGC5 CDCA4 MLLT6 EGFR UBE2QL1 MUC12 TOM1 LMNB1 POMC FAM3D GALNTL6 BLM GGA2 WEE1 ZNF608 GMPR BUB3 ASB2 DIAPH3 RHEB H3-5 KCNQ5 OXER1 IKZF1 CHST2 ZNF267 ZEB1 ZNRF2 KIF13B PCBP1 LEMD3 F2R SGCE ID2 MRPL36 PVALEF GTSF1L RPLP1 GALNT14 ROPN1L SLC35B1 CTNNB1 WDR18 EPC1 CRADD GDPD5 CCK ZNF746 ARL4C MATK ADAMTS12 EGF RAI14 SLC38A8 CPEB2 ATF5 PRKDC MYO1G BCL2L10 ST8SIA4 ARSB EPS8L3 GSDMC PLXDC2 NID1 NHSL1 ASAH2 MAN2A1 BCL2A1 DUSP10 PSTPIP1 GADD45B ANK2 STK39 SPANXB1 MEIS3 CHSY1 TMCC3 DPF3 CRTAM LGALS3 PPARGC1B NOAZFP SRGN LRRC8E ASXL1 NFE2L3 KCNK18 TP73 TRIM7 SORL1 S1PR1 CDC42SE2 KRAS MNDA THBS4 NLRC5 RC3H1 GYPC CD226 POU3F1 ACTR3 SMIM3 CUBN RRM2B SMC3 N4BP1 MEAK7 GAK MAPK12 MPEG1 ZBTB32 FLOT1 GJA3 RPL35A COL15A1 ZDHHC19 MACC1 PIGT MTMR2 ERLIN1 AUTS2 SYNCRIP TAF1B EEF2K PANK2 LIMS1 RTTN PPP1R3B CNTNAP1 DAPK2 IKZF2 CLINT1 CLEC16A TMEM37 SNX13 MUC17 NAT2 SLC8A3 CHMP6 MC2R GPCPD1 GUCY2F LRRK2 KLK4 TRAPPC12 FBH1 EEIG1 PRMT6 CR2 SEMA4C MOXD1 RPTOR SCAMP2 INSR SERPINB6 TNFSF14 KRR1 RIN1 RHOB FMN1 MYC GBP3 GNA13 NTN1 IRS1 PTTG1 NFKBIA CLVS1 SP3 EFNA5 CCND2 SRSF5 MAGEB2 CRYBG1 RALB ZC3H12C CHST7 OLFM2 SSUH2 SERPINB1 KCNQ2 GALNT2 SLC30A9 ESM1 TMEM167A IRF5 BHLHE40 DUSP4 PLCL2 TNFRSF10A RIMBP3C PPTC7 NINJ2 SREBF2 E2F7 GOLGA5 FGF2 KLF9 EHMT1 TMEM123 TRPV3 CDH1 MYCBPAP MGAT5 OR2A4 MYO16 MSX1 PDCD1LG2 ADTRP SUB1 NEK6 BOLA3 PRRG4 CYRIB CD58 MAP2K6 DAPP1 NKRF ZFP36L1 SPARC SAXO6 FSBP EGR2 WASF2 HAND1 MRPS24 NOD2 PLK1 DDX10 PRRT1B RASA3 TMEM121 ABR SMIM20 DMXL2 LANCL2 PLAT ALOXE3 PLPP2 FEZ1 ACSL6 TIAM1 CTBP2 CAMP CBX8 ARHGEF37 PITPNM2 HES4 GATA5 TMEM268 E2F8 BCAS4 MAST4 CCNH EFCAB9 TFEB RGS3 CAPN15 BTG1 CPD PTPN7 GABPB1 RNF19A SNX8 FUCA2 TTC7B DHRS7 UBL3 UTP11 ERP44 TSNARE1 AUH GIPR TANK IGF1 TMEM266 MRC2 CEACAM16 LRIG1 DUSP16 GPR137B SCP2D1 TIGD2 KSR1 BACH1 CCNY PPM1M PABIR1 CXXC1 RIC8B AGPAT5 KLF14 IRF2BP2 GSDMD IL2RB KHDRBS3 NKX6-3 ANKRD11 EPHB1 ATP6V1G3 ISL2 DMAC1 AK4 EML6 ZDHHC21 CXCL13 ATP9B ARHGAP20 TP53INP2 TNFRSF8 CEBPB TMED7 FAAP100 TTLL12 JADE2 PEX14 CFAP418 KBTBD12 ZBTB7B GFOD1 NUP93 NEDD4L MEF2A LRRN1 HIF1A CDK6 NEURL1 SYT12 DMRT1 SARAF CCL3L3 ADORA2A KLF3 STAT4 RGS9 SLC7A10 KIF6 MISFA RRAGD LRRC27 TNIP1 ZNF687 LPAR3 LRCH1 PNMA2 MRAS LY86 LARP7 GPR35 ME3 HS1BP3 CD86 CLEC19A PPP1R14C TAOK3 NEUROG2 BEND6 BICDL1 LMO4 CFAP54 ERCC4 BCL7A DOCK2 AMER2 KLHL6 ADAP1 AKAP11 VKORC1L1 HNRNPA3 PREP COL4A4 AGTR2 GPR4 PRDM10 FZD3 NAIF1 CCR2 ADAM2 BID PPARG DIXDC1 CEACAM1 PBX4 SLC2A5 RPS6KA2 SGMS1 ZNF763 ILRUN LHX2 SDCBP SLC22A31 GRIK4 PTGIS IL5 DIPK2B PIAS2 UBE2E1 CHRNA1 ZNF250 ALKBH3 TPCN2 PRR7 CREBRF CST7 LSP1 ILF3 UBE2E3 TMEM184B DESI2 NR2C1 CPEB3 ZMAT3 AGPAT3 INTS7 OSGIN1 CD34 ERO1B RHEX CEBPD KLLN STAB2 ARHGAP24 LSS IL12B EXOC3 PLSCR2 GPR31 GLDC YWHAQ SLA LHFPL2 RFLNB MARCKS PAQR8 EHD4 WHRN TRAF3IP3 NCOA1 ZBTB10 SMNDC1 NXPE4 TNC RGS6 MMRN2 ZC3HC1 CARTPT AKIRIN2 HERPUD2 SIPA1L1 CYTIP INPP5F FOXK1 TCF7

Column: NIHMS1928283-supplement-3.xls-1242_NF-kB_Activation_2_--DAP-linked_genes
Caption: cluster-resolved DAPs, cis-linked genes, and GO enrichment from DAP-linked gene predictions are provided in **supplemental information**
Genes (148): ARHGEF16 IRX5 CADM4 NEIL1 SPIDR TCF4 ETS1 FNDC1 ZSCAN30 COBLL1 HTRA4 PLEC TSSC4 MAML3 CAPN14 RPS11 GCSAM CEACAM21 HDAC7 ZBP1 SLC35B1 CDNF ZNF135 SPAG6 RBM38 LFNG LNX1 ABCA2 CXCR5 BLK EPB41 HCK NFIA KLF2 LONRF2 BTG2 LHPP PSD2 CHST15 LYNX1-SLURP2 RAB3C MYC WHAMM FXYD2 ZFP36L2 SYN3 LMLN MYADM IQSEC1 FIGNL2 EHD3 INPP5A GAS7 DACT1 PITPNA TMEM242 BIN2 STT3B FOXN3 MTSS1 QTRT2 LARGE2 JAZF1 HHEX BCL7A CD79A RPLP1 NNMT KLHDC1 GJD3 CIITA ZNF521 AVP POU2F2 SLA ARHGAP32 SEMA4D GRAMD4 CAMKK1 TMEM121 ZNF251 LRRC32 BACH2 LRIG1 NDRG1 MAP3K1 CORO1B SLC30A4 BTLA ZBTB42 TBC1D10C MGAT5B BEND5 MAMLD1 BANP RCSD1 LYL1 PTPRJ KPNA2 CHRNA9 NDRG2 C1orf159 KLF3 CNR1 ITPKB CMIP TLE3 ZNF667 SEMA4B ANKRD50 MVB12B NIPAL4 CTCF ZNF471 DPH5 GFOD1 FAM187B MYOZ3 ATP2A3 HPS3 FOXP1 EPS15L1 GLUL RAB37 NUAK2 CCR7 WHRN NCK2 MMP11 KLHDC4 CYTL1 SEC14L1 MAT2B KLF4 SBF1 KAT6B RIPOR1 CYTH4 LCP2 CXCR4 TAGAP SLC25A24 LSG1 PSD3 PLXND1 DUSP6 SLC16A4 CPQ

Column: NIHMS1928283-supplement-3.xls-1242_Pre-PB_5-DAP-linked_genes
Caption: cluster-resolved DAPs, cis-linked genes, and GO enrichment from DAP-linked gene predictions are provided in **supplemental information**
Genes (410): DUSP22 PTPN18 GABRR2 MCPH1 STBD1 SIK1 CHD7 KCNK7 SLC1A4 SMARCA2 BCKDK UGGT2 TNS3 KRT78 CCK RGS3 ATP13A1 NINJ2 NSMCE2 SMIM18 TSHR MKX MRPS10 DLST CRYBB1 TOPBP1 AZIN1 LMCD1 CACNA1E SLC22A31 FAM3D CDC42EP3 GPR25 RNF19A CABLES1 RETN XRCC3 CLEC16A KLLN CMTM7 HNRNPA3 P2RY6 SHCBP1 DNMBP LYPD6B PRMT2IP RASSF3 CDH1 OSBPL10 ANKRD1 RREB1 PAX3 TRIB1 SCARB2 DST CCNE1 LIMD1 GLIS1 STK26 ST3GAL4 ECHDC3 MYO9B BHLHE23 ARRDC3 EDEM1 CHST2 TMEM198 MYO7B LGSN MEF2C FBXL14 CAMK1D NBAS ODF1 SCYL1 CD28 LMTK3 TNFRSF8 BBC3 PARP15 ZBTB38 PCNX1 LMO4 CFLAR HIC1 UBE2G1 MRTFB ARHGAP23 OR13H1 TMEM154 STK24 GALNT18 RRM2B TRIL F2RL3 EFHC1 SUB1 MREG ILRUN SLC1A5 PCMTD1 CCNH QPCTL NFIB CCL1 RPL39L TXN PECR ACSL3 KIAA0040 RAB35 MAPK11 REXO1 INSR MEI1 OSBPL6 TTC1 MTDH CADM1 IL6R MTSS2 IL10 TNFRSF13B AP1G1 ENPP6 STEAP1B NT5DC1 EEA1 EPS8L3 UACA DNMT3A CPOX DCUN1D3 ZNF608 EPHB1 PSEN2 PTAFR RBL2 MYCBPAP CCDC97 ZNF532 LRRN2 IKZF2 CBX4 TMEM121 NAP1L1 HMOX1 FLOT2 H3C12 PRSS16 MAP3K5 VARS1 C21orf91 PLPP2 FN3KRP ISCU SH3RF1 MEX3C TRAPPC11 PRDM1 HSPH1 RERE SLC25A46 CCDC88C LCA5 IFIT1 HIPK2 ADAM19 MKLN1 WDR27 USP3 SARAF OASL HERPUD2 MDM4 AOC1 RAPGEF1 NR2C2 KLHDC7B EML2 NFE2L3 PROK2 TRERF1 TOMM20 NIPA1 RAB27A ATP8B1 MYC IRF2 PLEKHJ1 LSM10 UBAP2 H2BC26 FNBP1 PACS1 COPS8 NXPE3 ARHGAP25 MGAT5 CFAP263 NKX6-3 STOML1 ZPBP2 GNG2 RAB11FIP1 MYBL2 PRF1 MRPS18A POLI KCNN3 PDCD1LG2 USP6NL MYO1D DDI1 GAB2 EPCAM CBLB CPEB3 MRPL36 TLE3 TP73 FANCD2 CD38 SLC7A11 C16orf54 KCNA2 TRABD2A SIPA1L1 AFF1 AKAP13 ASCL4 GTSF1L KCTD1 MED30 SLC25A19 PROX2 OFD1 RBM47 MAX PDE4A DCAF12 GRIK4 SELPLG IL2RB ZBP1 TAGAP KIF13B ARHGAP27 COL21A1 SENP7 ADGRB2 ZFAT PDE4B ENPP2 ID2 PPP3CA PIF1 ARID5B FNDC3B CHST11 FARS2 NOC3L GPHN BMP2K IRF1 RNF157 CLIC5 ARL14EP RPA3 SUPT3H F2R DAPP1 NCOR2 COL4A4 GATAD2B ZSWIM6 CSMD3 ITGA4 B2M TYMS LAMA5 POLR2E PPP1CC GFOD2 FOS TMEM184B CLINT1 ESD VOPP1 GALK2 UBE2J1 FOXN3 ESPNL PCMTD2 PLCG2 CH25H TBCA CRADD SLC7A5 BUB3 FZD3 NKPD1 PABPC4 DMPK MCL1 FOXK2 ZZEF1 EXT1 APOBEC3A ETV6 ASNS GALNT2 KLF14 RPL39 RNF34 ENTPD1 CEACAM21 CDK2AP1 SLC45A1 BCL2 DAPK2 FLT1 TXNDC5 RAPGEF2 GMPR TNFRSF17 BHLHA15 SUOX EFNA5 CRACR2B TOM1 ACTR3 ARHGEF12 TENT5C KLK1 CFD ALDH2 MSI2 TMEM8B GPR146 HIP1 SOX4 CD27 TATDN2 BLK PARN MAP3K13 MAP4 AIM2 FER DNAAF10 SAXO6 HKDC1 NAP1L5 GMCL1 RIC8B CHI3L2 CORO7 LDLR TOMM7 CAPN10 FBH1 GFI1 RNF122 SRR PMF1-BGLAP ACOXL IFITM1 PPCDC ST6GALNAC4 TMCC3 CDC42BPG BFSP2 FA2H SPARC ABCA1 ZFP36L1 GNA12 GPR160 ESR1 SYNM SEMA4A TTC7A ALPK1 ALDH1L2 PLXNC1 ZNF215 INPP4A KCNQ5 DEPDC1 TERT TLE1 GPR15 TENT4A FUT8 HBP1 ACOX3 EHMT1 PLEKHG7 GTF2E2 LDLRAD2 SCAMP5 OAS1 RPIA TOX2 CCL2 AACS NOL11 ARMC2 PLAAT2

Column: NIHMS1928283-supplement-3.xls-1242_Pre-PB_5_--DAP-linked_genes
Caption: cluster-resolved DAPs, cis-linked genes, and GO enrichment from DAP-linked gene predictions are provided in **supplemental information**
Genes (412): MKNK2 MYO1E HHAT MRPS23 SYNJ2 CHD3 MAMLD1 RETREG1 LYNX1-SLURP2 ERGIC1 MAML3 SLC26A4 TBC1D2B XYLT1 RPL27A BCR TRMT61A JUND IGFBP4 ALPP LYRM7 DACT1 ADAMDEC1 GUCY1B1 CD37 ZNF135 MEF2C TAF8 ARRDC2 ARHGEF16 ZBP1 ZNF667 CGNL1 GPR3 ID3 INF2 FREY1 ZNF722 WHAMM SLA IRF2BP2 ARHGAP24 MPG MXD4 SLC16A11 IRF2BPL ALG2 STPG4 LMLN NRP2 PIK3CD ANKRD50 C1orf174 ANXA6 WHRN EML4 ABR PDCL3 PRXL2C CACNG3 PARVB SULF2 FOXP1 LPCAT1 PTPN7 ZNF621 FURIN LPAR5 HCK CLN8 NFATC1 CD24 CYTH4 CYTL1 CCDC154 DPH5 LARGE2 MYLK4 RCSD1 CD1C LCP2 NFAM1 INPP5D NTN1 CMIP ZFP28 ZC3H12A ZC3H12D C1orf159 ANKRD30A TMEM235 F13A1 CD83 FLNA MS4A7 PSD2 SUN5 HTR3A POU2AF1 QTRT2 FEZ1 EMID1 SLC2A3 RAB11FIP4 RBM38 GADD45G ZMIZ2 CDK5RAP1 CHAF1B SMAD6 CD5 ZDHHC14 SIGLEC10 NUB1 DEDD2 CAMKK1 COBLL1 ZNF492 DDIT4L CXCR4 PTGIR MSH6 TNIP2 LGMN DUSP10 NMT2 PILRA POU2AF3 SRGAP2C S100A2 TBC1D8 APOBEC3H TENM4 KLF4 PLA1A BACH2 ACO2 FIGNL2 MIDN ADRA1B PSMC4 PAX2 LRRFIP1 SDC3 PGAM2 RMI2 SIDT2 CD248 DNPH1 MAST4 KLRK1 CLPB KCNA6 MELTF GCM1 BRF2 SPTBN1 AMZ1 SH3BGRL3 PLXND1 POLM DGKG HDAC4 TLE3 NDRG2 KLF6 TAMALIN ST6GALNAC3 KBTBD7 NUAK2 GPR68 CXCR5 STK17B ALOX12B PTGES2 FGFRL1 TMPRSS6 SELENOO TP53I11 HMOX1 CXXC5 IL21R ZNF608 MGAT5B P2RX5 PLXNA1 GSDME SLC45A3 KCNH8 SEC62 ZNF471 LYST CCDC88B LFNG ARHGEF3 SEMA4D IQSEC1 SGK1 ZNF80 SLC9A1 DGKD GRHPR RBMS1 SPOCK2 LAPTM5 SPRY4 ARHGAP32 NTMT1 AMIGO2 SYT17 SIGLEC8 OR2B11 CNR1 BLK MYO10 PLEKHA2 CXCL17 STUM TEX44 INPP5A SDK1 CD82 SCML4 ZNF677 PLEC CIBAR2 IL6 NNMT PDYN EGR3 CARS2 NCK2 TMEM242 SCIMP LAIR1 SMARCE1 FYN TOPAZ1 CIITA PKM FOSB OLFML1 SNX11 PLPPR5 OMA1 FAM76B MKI67 CTNND1 ADO SATB1 ANK2 LIAS BMP2K TAGAP AKAP1 RHBDF2 PCDH9 MCHR1 LRRC32 TRAF4 TMEM255B TMEM121 TCF20 EBI3 CYB561A3 MTSS1 GMEB2 UACA ADAMTS7 CHD1 ZEB2 PLEKHG7 SEC14L1 FCSK SYN3 PPP1R9B MSGN1 PIK3C2B LONRF3 CCDC69 DUSP6 EMILIN2 HIP1R RUNX1 RAPGEF1 TSSC4 METTL21A BHLHE40 OR4E2 ATF7IP STT3B SPIDR CNFN TMEM209 ARL4C ST6GAL1 WIPI2 IRS2 MOB3A AKAP13 SH3BP4 RAB22A XTBD1 SACS NFATC3 PIM3 SASH1 MZT2B GPCPD1 NCR2 TLR10 CPQ FOXN3 SNX2 APLF ASGR2 KAT6B LOXL1 TMEM130 COL19A1 USP32 OSBPL8 CBFA2T3 LRRC25 PHF19 ZNF775 ITPKB HS3ST3B1 RASA3 MED13L RFX2 ZFP36L1 FANK1 LSS NUDT5 LHPP ELOF1 ANGEL1 SPACA1 LIMK1 AUH PALM2AKAP2 IGF2R CTNNB1 ROR1 RAD51B SIRPA FNDC1 MMP7 MAP6 PTGS1 C15orf62 ELOA RIPOR2 TPCN1 MRPL35 KLHDC4 PGLS IL40 MAP2K6 MAD1L1 GAPVD1 GDI2 CREB3 HES1 SMIM2 CETP SMAD3 ORM2 AFF3 ZFP36L2 RPLP1 GAS7 EHD3 NEB LSG1 BCL7A SLC35B1 RPS6KA2 CAMK1 PRKAG2 CD44 ADD1 KMO HHEX LONRF2 CERS4 NKX6-3 LUZP1 SLC16A4 MYC COL1A1 CLEC17A COX20 GPR183 CCR7 AVP FXYD2 PLXNB2 PSD3 HLA-DMB HPS3 CNN3 WSB1 CBR3 BEND5 CDNF PXDC1 RAD23B SNX20 ADGRB2 TNFRSF18
